Gene lists read by software from the paper's tables and supplementary files (Rummagene). Names were converted to human gene symbols, whatever the organism studied; row order is not kept.

Genes (1482): AAK1, ABR, ABTB1, ACAA1, ACAD9, ACAP1, ACLY, ACOT11, ACSBG1, ACSL6, ACSS1, ACTA2, ADAM17, ADAMTS6, ADAMTSL4, ADAP1, ADARB1, ADCY2, ADCY4, ADGRB1, ADGRE1, ADGRE2, ADGRE5, ADGRG3, ADGRL3, ADM, ADPRM, ADRA2C, AFF4, AGAP6, AGFG2, AGGF1, AGO2, AGXT, AHNAK, AIF1, AIMP2, AK6, AKAP1, AKAP12, AKAP13, AKNA, AKR1C1, ALAD, ALDH3B1, ALDH8A1, ALG14, ALG3, ALG8, AMN, ANGPT1, ANK1, ANKRD11, ANKRD13D, ANKRD18B, ANKRD27, ANKRD28, ANP32A, ANP32E, ANPEP, ANTXR2, ANXA1, ANXA2R, AP1AR, AP4S1, API5, APIP, APLP1, APOBEC3H, APOBR, APOC1, APOE, APOL6, ARHGAP11A, ARHGAP15, ARHGAP19, ARHGAP25, ARHGAP30, ARHGAP4, ARHGAP45, ARHGAP9, ARHGEF1, ARHGEF3, ARHGEF40, ARHGEF6, ARID1B, ARID3B, ARID4A, ARID4B, ARL11, ARL6IP1, ARL6IP5, ARMC1, ARPC3, ARRDC1, ARV1, ASF1B, ASPM, ATAD3A, ATF3, ATG16L2, ATG4D, ATP1B3, ATP2B1, ATP2C1, ATP6AP1, ATP6V0C, ATP6V1B2, ATP8B4, ATRNL1, ATXN1L, AURKA, AURKB, B3GALT6, B4GALT2, BAIAP2, BAK1, BAX, BAZ1B, BAZ2A, BAZ2B, BCAP31, BCCIP, BCL10, BCL2A1, BCL3, BCL9L, BHLHE40, BIN2, BIRC3, BIRC5, BLNK, BLTP1, BLTP2, BLVRB, BMF, BMP1, BMS1, BOLA3, BRCA1, BRD10, BRD2, BRI3, BRIP1, BRIX1, BROX, BRWD3, BSCL2, BTG1, BTG2, BTN2A1, BUB1, BUB1B, BUB3, C11orf21, C1RL, C1orf162, C21orf58, C3AR1, C3orf38, C4B, C6orf62, C9orf40, CA5B, CABLES2, CACNA2D4, CACYBP, CALCOCO2, CALCRL, CALM2, CALM3, CALU, CANX, CAPG, CARD19, CASP1, CASP8, CASS4, CBFB, CBLB, CBLL1, CBLN2, CBX1, CCDC191, CCDC34, CCDC47, CCDC57, CCDC74A, CCDC88B, CCL1, CCL3, CCL3L3, CCL5, CCNA1, CCNA2, CCNB1, CCNB2, CCNF, CCNL1, CCNT2, CCR6, CCT5, CCT6A, CD244, CD300A, CD320, CD44, CD55, CD63, CD68, CD69, CD7, CD70, CD79A, CD79B, CD83, CD96, CD99, CDC20, CDC25A, CDC42EP3, CDC42SE1, CDC6, CDC7, CDCA3, CDCA4, CDCA5, CDCA8, CDH1, CDH7, CDK1, CDK4, CDKN1A, CDKN3, CDYL2, CEBPZ, CELF2, CENPA, CENPE, CENPF, CENPH, CENPK, CENPM, CENPN, CENPO, CENPU, CENPW, CENPX, CEP55, CEP78, CFAP298, CFD, CFL2, CFLAR, CFP, CHCT1, CHD2, CHD6, CHD9, CHEK1, CHEK2, CHIC2, CHMP1B, CHMP3, CHPF2, CHRNA7, CHST2, CHTF18, CIP2A, CIRSR, CISD2, CIT, CKAP2L, CKAP5, CKS1B, CLCN7, CLEC2B, CLIC1, CLK1, CLK3, CLK4, CLMN, CLSPN, CLUH, CMAS, CMSS1, CMTM3, CMTM6, CNOT2, CNST, COG1, COL4A5, COL7A1, COMMD6, COQ10B, CORO1A, CP, CPA6, CPD, CPEB4, CPOX, CPT2, CRBN, CREBRF, CRIP1, CRIP2, CRLF3, CSE1L, CSGALNACT2, CSMD1, CSN1S1, CSNK1D, CSNK2A1, CSRNP1, CSRP2, CSTF2, CTBS, CTSA, CTSC, CTSD, CUL1, CUL5, CUX2, CXCL1, CXCL2, CXCL3, CXCL8, CXorf38, CYB561, CYBA, CYLD, CYRIA, CYSLTR2, CYTH1, CYTIP, DAG1, DARS2, DAZAP1, DBI, DCAF8, DCTN4, DCUN1D3, DCUN1D5, DDB1, DDB2, DDHD2, DDI2, DDIT3, DDN, DDX1, DDX11, DDX39A, DDX3X, DDX59, DECR1, DEF6, DEK, DELE1, DENND1C, DENND3, DENND5A, DENND6B, DEPDC1, DEPDC1B, DHFR, DHRS7, DIAPH2, DICER1, DIMT1, DIP2A, DISC1, DLAT, DLG5, DLGAP4, DLGAP5, DMXL2, DNA2, DNAAF9, DNAH1, DNAJA4, DNAJB14, DNAJB2, DNAJB4, DNAJC11, DNAJC4, DNAJC9, DNER, DNMT1, DNPH1, DOCK11, DOCK7, DOCK8, DOK2, DOP1A, DPEP2, DSC2, DSCC1, DSE, DSN1, DTYMK, DUSP10, DUSP2, DUSP5, DUT, DYNC2I2, DYSF, E2F1, E2F2, E2F4, EBLN2, EBNA1BP2, ECHDC2, ECI1, ECI2, EED, EEF1A2, EEF2KMT, EFHD2, EIF1, EIF1B, EIF2AK1, EIF2B3, EIF3A, EIF3H, EIF4A2, EIF5A, ELAVL1, ELF1, ELF4, ELMO1, ELMO2, ELMOD3, EML3, ENOX2, EP300, EPG5, EPHB4, EPM2AIP1, EPOR, ERH, ERV3-1, ESR1, ESYT2, ETFRF1, ETV6, EVA1B, EVI2A, EXOC8, EZH2, F11R, F12, FABP5, FAM111B, FAM178B, FAM50B, FAM53C, FAM91A1, FANCI, FARSB, FAS, FBRS, FBXO11, FBXO38, FBXO42, FBXO45, FBXO7, FBXW4, FCRLA, FECH, FEM1C, FEN1, FES, FGR, FH, FHIP2A, FHIP2B, FHL3, FKBP4, FLNA, FLT3, FMNL1, FN3K, FNDC3B, FNIP1, FOSL2, FOXC1, FOXM1, FOXRED2, FRRS1, FTL, FURIN, FUS, FYB1, FYRD1, G3BP1, GABARAPL1, GADD45B, GALNT4, GAR1, GBF1, GBGT1, GBP2, GBP5, GCH1, GCSH, GDF15, GGA2, GGCT, GGNBP2, GGT5, GINS2, GIT2, GLIPR1, GLRX, GLRX5, GMDS, GMIP, GMNN, GMPPB, GNA15, GOLGA2, GOLGA8H, GOLGA8R, GOLGB1, GOT2, GPATCH2L, GPR107, GPR155, GPR157, GPR176, GPSM2, GPSM3, GPX1, GREB1, GRINA, GSDMD, GSN, GSPT1, GSTK1, GTSE1, GUF1, H2AC19, H2AX, H2AZ1, H2AZ2, H2BC21, H2BC4, HADH, HAPSTR1, HARS2, HAVCR1, HBP1, HBS1L, HCAR2, HCAR3, HCFC2, HCK, HCST, HDAC2, HEATR5B, HELZ, HERC3, HES6, HEXIM1, HFE, HHEX, HIGD1A, HIPK3, HIRIP3, HK3, HLA-C, HLA-E, HLTF, HMCES, HMGB1, HMGB2, HMGB3, HMGN2, HMGN5, HMMR, HMSD, HMX3, HNRNPA2B1, HNRNPA3, HNRNPAB, HNRNPD, HNRNPF, HNRNPR, HOMER3, HOXB9, HP1BP3, HPCAL1, HPDL, HPF1, HS1BP3, HSD17B11, HSH2D, HSPA4, HSPD1, HSPE1, HTATIP2, HYOU1, IARS1, ICAM1, ICMT, IDH2, IDS, IER2, IER5, IFITM2, IFNGR1, IFRD1, IL12RB1, IL1R2, IL1RAP, IL33R, IMMT, INCENP, INHBA, INIP, INPP5A, INPP5D, INPPL1, INTS5, IQGAP3, IRF1, IRF2BP1, IRF2BP2, IRF8, IRGQ, ISOC2, IST1, ITGA5, ITGA6, ITGAM, ITGAX, ITM2B, ITPA, ITPRIPL1, ITSN2, JAG1, JAK3, JARID2, JDP2, JMJD6, JUN, JUNB, KANSL3, KAT5, KBTBD8, KCNAB2, KCNC3, KCNE3, KCNH2, KCNK10, KCNQ4, KCTD10, KDM1A, KDM5B, KDM6B, KHNYN, KHSRP, KIF11, KIF14, KIF15, KIF18A, KIF18B, KIF20B, KIF22, KIF23, KIF24, KIF2C, KIF4A, KIFC1, KIZ, KLC1, KLF1, KLF13, KLF2, KLF6, KLHDC3, KLHL24, KLHL36, KMT2C, KMT2E, KNSTRN, KRAS, KRT17, KYNU, LASP1NB, LAX1, LCP2, LETM2, LFNG, LGALS8, LIG1, LILRA4, LIMD2, LIN54, LITAF, LMNB1, LMNB2, LOC102724159, LPAR2, LPAR4, LPCAT2, LPCAT3, LPL, LPP, LRCH4, LRPPRC, LRR1, LRRC28, LRRC45, LRRC58, LRRC59, LRRCC1, LRRFIP1, LSM5, LSM6, LST1, LTB4R, LTC4S, LTF, LUZP1, LYAR, LYRM1, MAD2L1, MADD, MAFF, MAFG, MAGOHB, MALSU1, MAMDC2, MAML1, MAN2B1, MAN2B2, MANBA, MAP1LC3B, MAP3K11, MAP3K2, MAP3K8, MAP4K2, MAPKAPK3, MARF1, MAX, MAZ, MBD6, MBOAT7, MBP, MCL1, MCM10, MCM2, MCM3, MCM5, MCM6, MCM7, MCM8, MCMBP, MCUB, MDFI, MDGA1, MED21, MEI1, MELK, METTL13, METTL22, MFSD6L, MGAM, MGAT4B, MGRN1, MIA2, MIDEAS, MIDN, MIF, MINPP1, MIPEP, MIS18A, MKI67, MKNK1, MMP24OS, MMP8, MND1, MPC2, MPHOSPH6, MROH1, MROH6, MROH7, MRPL11, MRPL12, MRPL17, MRPL19, MRPL20, MRPL3, MRPL37, MRPL39, MRPL51, MRPS17, MRPS2, MRPS26, MRPS34, MRPS35, MRPS7, MRPS9, MRTO4, MS4A4E, MSH2, MSH6, MSN, MT-ND2, MT-ND3, MT-ND4, MT-ND4L, MTARC2, MTCH2, MTFR2, MTHFD1, MTMR10, MTMR4, MTMR9, MTPAP, MVP, MXD3, MXRA7, MYBBP1A, MYBL2, MYC, MYCN, MYLIP, MYO1F, MYO1G, MYO5B, MYO7B, MYOM1, NAA20, NABP1, NADK2, NASP, NATD1, NBEAL2, NCAM1, NCAPD2, NCAPG, NCAPG2, NCAPH, NCF2, NCF4, NCOA3, NCOA5, NDC1, NDC80, NDUFAB1, NDUFB6, NECAP1, NECTIN4, NEK2, NELFCD, NEMP1, NETO2, NEU1, NFAT5, NFIL3, NFKB2, NFKBIA, NFKBIE, NFKBIZ, NHERF1, NHLRC2, NHSL2, NIBAN1, NIBAN2, NIBAN3, NIN, NIPBL, NME4, NMNAT3, NOC3L, NOLC1, NOP14, NOP56, NOTCH1, NOVA1, NPEPPS, NPM2, NR1H3, NSD2, NSDHL, NT5C2, NT5DC3, NT5E, NUCLEOLIN, NUDC, NUDT16, NUP107, NUP205, NUP50, NUP62, NUS1, NUSAP1, NXF1, NXPE3, ODC1, OGA, OIP5, OLIG1, ORC1, ORC3, ORC6, OSBPL5, OSCAR, OSGIN2, OSTF1, OTOA, P2RX4, PA2G4, PACS1, PADI4, PAFAH1B1, PAFAH2, PAICS, PAK1IP1, PAN3, PAQR4, PARP1, PARP6, PARVG, PCCB, PCDHB9, PCF11, PCNA, PCNX1, PDE6G, PDIA2, PDIA4, PDIA5, PDIA6, PDK1, PDLIM7, PDXP, PELI1, PEX39, PFAS, PFDN5, PFKP, PGAM5, PGAP4, PGM2L1, PGM3, PGPEP1, PGRMC2, PHF1, PHF21A, PHF3, PHF6, PHIP, PHLDA1, PHYKPL, PI4K2B, PIGG, PIK3IP1, PIK3R1, PIK3R6, PIM2, PIP5K1C, PITPNM1, PKMYT1, PKN1, PLAAT4, PLB1, PLCB2, PLCD3, PLCG2, PLCH2, PLEC, PLEKHG3, PLEKHO1, PLEKHO2, PLK1, PLK2, PLK4, PLP2, PLSCR3, PLXNB1, PLXNB2, PMAIP1, PNPLA2, PNRC1, POC1A, POLA1, POLD1, POLD2, POLDIP2, POLE2, POLE3, POLR2E, POLR2F, POLR3K, POMGNT2, POMT2, POP7, POU2AF1, PPA2, PPARGC1A, PPIL1, PPIL4, PPM1G, PPP1R15A, PPP1R15B, PPP1R18, PPP1R2, PRAM1, PRDM2, PRDX3, PRDX5, PREX1, PRF1, PRIM1, PRKAA1, PRKAR1B, PRKAR2B, PRKCD, PRKDC, PRMT2IP, PRMT5, PRMT6, PROK2, PRPF4, PRPS2, PRR14, PRUNE1, PSMC3, PSMC3IP, PSMD14, PSMD3, PSME3, PSMG1, PSTPIP1, PTAR1, PTBP2, PTGES3, PTGFR, PTGS2, PTK2B, PTPA, PTPN22, PTPN6, PTPN7, PTPRC, PTTG1, PTX3, PUS1, PUS7, PXMP2, PYCR1, PYHIN1, QSOX1, QTGAL, R3HCC1L, R3HDM4, RAB10, RAB11A, RAB20, RAB37, RAB4B, RAB5IF, RAB7B, RABAC1, RABL6, RACGAP1, RAD51AP1, RAG1, RAG2, RAI1, RALGDS, RAN, RANBP1, RANBP10, RARS1, RASGRP3, RASGRP4, RASSF1, RASSF2, RBBP4, RBL1, RBM23, RBM33, RBM39, RBM7, RBMS2, RECQL4, REL, RELB, RELT, RENBP, REPS1, REXO2, RFC2, RFC3, RFC4, RFC5, RFK, RFLNB, RFNG, RFT1, RHOB, RHOQ, RILPL2, RIMS3, RIN3, RINL, RIOK3, RIPK2, RIPK3, RIPOR2, RIT1, RMND5B, RNF10, RNF11, RNF125, RNF152, RNF157, RNF166, RNF26, ROCK1, RPA1, RPA3, RPA4, RPL30, RPL39L, RPP30, RPS6KC1, RPS9, RRM1, RRM2, RRP1, RRP9, RRS1, RTN4, RUSC2, RUVBL2, RYR3, S100B, S100P, SAC3D1, SACK1D, SAE1, SAMHD1, SAPCD2, SASH1, SASS6, SAT1, SAT2, SBDS, SBF2, SCARA5, SCUBE1, SDE2, SDF2L1, SEH1L, SEPHS1, SERBP1, SERPINB8, SERTAD1, SERTAD2, SESN1, SESTD1, SF3B1, SF3B3, SFTPA1, SFXN3, SGO1, SGO2, SH2D1A, SH2D4B, SH3BGRL3, SH3BP1, SH3BP2, SHCBP1, SHMT1, SIGIRR, SIGLEC16, SIGMAR1, SKA1, SKA3, SKI, SKP2, SLC12A6, SLC16A3, SLC16A5, SLC19A1, SLC25A10, SLC25A15, SLC25A26, SLC25A36, SLC29A1, SLC2A3, SLC30A7, SLC31A1, SLC38A5, SLC43A3, SLC5A6, SLC6A6, SLC71A2, SLC75A1, SLC8B1, SLC9D1, SLCO3A1, SLFN12L, SLITRK4, SMARCA4, SMARCB1, SMC1A, SMC2, SMC3, SMIM29, SMIM3, SMOC2, SMOX, SMS, SMYD2, SMYD3, SNAI3, SNRK, SNRNP25, SNRPC, SNRPE, SOCS3, SOCS5, SOS2, SP100, SPAG5, SPAG9, SPATA2L, SPC24, SPC25, SPDL1, SPI1, SPIB, SQOR, SQSTM1, SRPRB, SRRD, SRSF1, SSB, SSBP1, SSH1, SSRP1, ST3GAL4, ST6GAL2, STAB1, STAT3, STAT6, STIL, STING1, STK10, STK17B, STK26, STK39, STK4, STMN1, STN1, STRADB, STX4, STXBP1, STXBP3, SUPT16H, SUSD6, SYF2, TAF15, TAGAP, TAGLN2, TAPBP, TARP, TAX1BP1, TBC1D10C, TBC1D25, TBC1D2B, TBC1D30, TBC1D3L, TBCB, TCEA1, TCF19, TCF3, TCN1, TCOF1, TCP11L2, TCTA, TDP1, TEC, TEDC1, TENT5A, TET2, TEX22, TFAM, TFAP2E, TFDP1, TFE3, TFEC, TFPI, TFR2, TGFB1, TGM2, TGOLN2, THAP6, THBS3, THEM6, THOC6, THOP1, THRAP3, TIMELESS, TIMM13, TIMM8B, TIMP1, TIMP2, TIPARP, TK2, TLE4, TMBIM1, TMC6, TMEM106A, TMEM14B, TMEM14C, TMEM167B, TMEM209, TMEM237, TMEM71, TMF1, TMPO, TMSB4X, TMTC2, TMUB2, TMX1, TNFRSF10B, TNFRSF10D, TNFRSF4, TNFSF13, TNIP1, TOM1, TOMM5, TONSL, TOP1, TOP2A, TOP2B, TP53RK, TPGS2, TPM3, TPM4, TPPP, TPR, TPSAB1, TPSB2, TPT1, TPX2, TRAF3IP3, TRAF4, TRAP1, TRAT1, TRIB1, TRIB2, TRIM29, TRIO, TRIP13, TRMT5, TRPV2, TSC22D2, TSC22D3, TSFM, TSLIG3B, TSPAN17, TSPAN2, TSPAN32, TSR1, TST, TTLL12, TUBA1A, TUBA1B, TUBB, TUBG1, TWF2, TXNDC5, TYMS, TYROBP, U2AF2, U2SURP, UBA2, UBA7, UBC, UBE2C, UBE2E1, UBE2H, UBE2Q2, UBE2T, UBE2V2, UBE2W, UBQLN2, UBR2, UBTD1, UBTF, UBXN8, UFC1, UFM1, UGGT1, UHRF1, UNG, UQCC2, URB2, UROD, UROS, USP1, USP44, UTP4, UTRN, VAV1, VBP1, VCPIP1, VDAC1, VDAC2, VIM, VKORC1L1, VPREB3, VPS37A, VRK1, VSIR, VTA1, VWA7, WAS, WASHC2A, WASHC2C, WBP1, WDHD1, WDR12, WDR26, WDR45B, WDR49, WDR5, WDR64, WDR76, WEE1, XK, XRCC2, XRCC5, XRCC6, XRN1, YAF2, YEATS4, YPEL5, ZBTB10, ZBTB17, ZBTB20, ZBTB34, ZBTB48, ZC3H12A, ZC3H15, ZC3H4, ZCCHC7, ZFAND5, ZFC3H1, ZFP36, ZFYVE1, ZMAT3, ZMYM5, ZMYM6, ZMYND19, ZNF185, ZNF277, ZNF292, ZNF367, ZNF394, ZNF460, ZNF513, ZNF516, ZNF584, ZNF600, ZNF664, ZNF699, ZNF746, ZNF800, ZNF805, ZW10, ZWINT, ZXDC, ZYX
Column: mmc5.xlsx-DEG_-_BPCMML_C1_vs_controls-Symbol

Genes (2345): AACS, AAK1, ABCC3, ABCC4, ABCD1, ABCE1, ABCF3, ABHD12, ABHD5, ABR, ACAA1, ACBD3, ACBD5, ACER3, ACP3, ACSL1, ACSL6, ACSS1, ACTMAP, ACVRL1, ADA2, ADAM10, ADAM15, ADAM17, ADAM9, ADAMTS14, ADAMTS2, ADAMTS5, ADAMTSL4, ADAP1, ADAP2, ADARB1, ADCY2, ADCY4, ADCY7, ADD3, ADGRA2, ADGRD1, ADGRE1, ADGRE5, ADGRG3, ADIPOR1, ADM, ADORA2A, ADPGK, ADRA2C, ADRB2, AFAP1L2, AGBL5, AGFG1, AGGF1, AGK, AGO2, AGRN, AGTPBP1, AGTRAP, AGXT, AHNAK, AHR, AIF1, AIFM3, AK3, AK6, AKAP12, AKAP13, AKIRIN2, AKNA, AKR1C1, ALAS1, ALDH18A1, ALDH1B1, ALDH2, ALDH3B1, ALDH5A1, ALDH8A1, ALDH9A1, ALDOA, ALG14, ALG3, ALKBH2, ALOX5, ALOX5AP, AMER1, AMIGO2, ANKRD11, ANKRD12, ANKRD13B, ANKRD13D, ANKRD17, ANKRD27, ANO6, ANO8, ANP32A, ANTXR2, ANXA1, ANXA11, ANXA2, ANXA2R, ANXA5, ANXA8L1, AOAH, AP1S2, AP1S3, AP3S1, AP5B1, APAF1, APEX1, APH1A, API5, APLP1, APLP2, APOBEC3H, APOBR, APOE, AQP1, AQP9, ARAF, ARAP1, ARAP3, ARF1, ARF6, ARHGAP11A, ARHGAP17, ARHGAP24, ARHGAP26, ARHGAP27, ARHGAP30, ARHGAP4, ARHGAP45, ARHGAP9, ARHGDIA, ARHGDIB, ARHGEF1, ARHGEF10L, ARHGEF18, ARHGEF3, ARHGEF40, ARID3B, ARL2, ARL4A, ARL8A, ARL8B, ARPC1B, ARPC2, ARPC3, ARPC4, ARPC5, ARRB2, ARRDC1, ARSA, ARTN, ARV1, ASAH1, ASF1A, ASGR2, ATF3, ATF4, ATG10, ATG16L2, ATG2A, ATG4D, ATG7, ATL3, ATOSB, ATP11A, ATP11B, ATP2B1, ATP5F1A, ATP5F1E, ATP5IF1, ATP5MG, ATP6AP1, ATP6AP2, ATP6V0B, ATP6V0C, ATP6V0D1, ATP6V0E1, ATP6V1A, ATP6V1B2, ATP6V1F, ATP7A, ATRIP, ATRNL1, ATXN1, ATXN10, ATXN1L, ATXN2, AVL9, B2M, B3GALT6, B3GNT7, B4GALT1, B4GALT5, BAG2, BAG3, BAG6, BAIAP2, BAK1, BAMBI, BAX, BCL10, BCL2A1, BCL3, BCL6, BCR, BECN1, BET1L, BHLHE40, BICRA, BIN2, BIRC3, BIVM, BLMH, BLOC1S1, BLOC1S2, BLTP3B, BMAL1, BMF, BMP3, BMP8B, BMS1, BNIP2, BNIP3L, BOD1L1, BORCS7, BPI, BRD2, BRI3, BRIP1, BRIX1, BROX, BRPF1, BSCL2, BSPRY, BST1, BTG1, BTG2, C11orf24, C19orf38, C1orf122, C1orf162, C2, C21orf58, C2CD2L, C3AR1, C3orf80, C4B, C5AR1, C6orf62, C9orf72, CAAP1, CACNA2D3, CACNA2D4, CACYBP, CAD, CADM1, CADM4, CALCOCO2, CALHM2, CALM1, CAMK2D, CAMSAP2, CAP1, CAPG, CAPN14, CAPN2, CAPN3, CAPNS1, CAPZA1, CARD19, CASP1, CASP6, CASP9, CAVIN1, CAVIN3, CBL, CBLB, CBLL1, CBX2, CBX4, CBX5, CBX6, CCDC14, CCDC159, CCDC186, CCDC32, CCDC34, CCDC61, CCDC71, CCDC71L, CCDC74A, CCDC88B, CCDC91, CCL1, CCL23, CCL3, CCL3L3, CCL5, CCNA1, CCNB1, CCND3, CCNL1, CCNT2, CCR1, CCR2, CCR6, CCRL2, CCT2, CCT6A, CD101, CD109, CD14, CD163, CD180, CD1B, CD1C, CD1D, CD24, CD276, CD300C, CD300LB, CD300LF, CD302, CD33, CD4, CD44, CD53, CD55, CD58, CD63, CD68, CD70, CD74, CD79A, CD79B, CD83, CD86, CD93, CDA, CDC40, CDC42, CDC42BPG, CDC42EP1, CDC42EP3, CDC42SE1, CDC50A, CDH11, CDH23, CDHR1, CDK15, CDK2AP1, CDK2AP2, CDK4, CDK6, CDKL1, CDKN1A, CDKN2A, CDKN2AIP, CDKN2B, CDKN2D, CEBPB, CEBPD, CEBPZ, CELF2, CENPH, CENPK, CENPU, CEP170B, CEP57L1, CEP78, CES1, CFAP298, CFAP36, CFD, CFL1, CFLAR, CFP, CGAS, CHAF1B, CHCHD10, CHCHD7, CHEK1, CHEK2, CHIT1, CHML, CHMP1B, CHMP2A, CHMP4B, CHP1, CHTF18, CITED2, CITED4, CKAP4, CKAP5, CKS2, CLASRP, CLC, CLCF1, CLCN6, CLEC12A, CLEC4A, CLEC4D, CLEC4E, CLEC7A, CLIC1, CLK1, CLK3, CLMN, CLN8, CLTB, CMIP, CMSS1, CMTM4, CMTM6, CNEP1R1, CNIH4, CNPPD1, CNPY3, CNRIP1, COG3, COG6, COL23A1, COL2A1, COL4A5, COL5A1, COL9A2, COLGALT1, COMMD5, COMMD6, COPE, COQ10B, CORO1A, CORO7, COTL1, COX7B, COX8A, CP, CPAP, CPD, CPE, CPEB2, CPEB3, CPEB4, CPM, CPNE5, CREB5, CREBRF, CRHBP, CRIP1, CRIP2, CRISPLD2, CRMP1, CRTC2, CRY2, CRYBG3, CRYZ, CSE1L, CSF1, CSF1R, CSGALNACT2, CSMD1, CSN1S1, CSNK1A1, CSNK1D, CSNK2A1, CSRNP1, CST3, CSTA, CTBS, CTNNB1, CTNNBL1, CTPS2, CTSA, CTSB, CTSD, CTSH, CTSK, CTSS, CTSZ, CUTA, CWC25, CXCL1, CXCL16, CXCL2, CXCL8, CXCR4, CYB5R4, CYBA, CYBB, CYGB, CYLD, CYP1B1, CYP4F3, CYRIA, CYRIB, CYSTM1, CYTH1, CYTH4, CYTIP, CYTL1, DAPP1, DARS1, DARS2, DAZAP1, DAZAP2, DBF4B, DBI, DCAF13, DCP2, DCUN1D3, DCUN1D4, DCUN1D5, DDB1, DDB2, DDI2, DDIT3, DDIT4, DDX1, DDX60, DEF6, DEK, DELE1, DENND1C, DENND3, DENND4A, DENND4B, DENND5A, DEPDC1B, DEPP1, DEPTOR, DERL2, DERL3, DESI1, DGCR8, DGKD, DHRS11, DHX33, DIAPH1, DIAPH2, DIPK1B, DIPK2A, DISC1, DKC1, DLAT, DLGAP4, DLX2, DMXL2, DNA2, DNAAF1, DNAAF9, DNAJB14, DNAJB2, DNAJB9, DNAJC3, DNAJC4, DNAJC5, DNAJC5B, DNAJC9, DNASE1L1, DNM2, DNMT3B, DOCK2, DOK2, DOP1A, DPEP2, DPY19L2, DPYD, DSC2, DSCC1, DTX3L, DUSP10, DUSP22, DUSP3, DUSP5, DUSP7, DUSP8, DUT, DYNC1LI2, DYNC2I2, DYSF, EAF1, EAF2, EBPL, ECI2, EEF1A2, EFCAB14, EFHC2, EFHD2, EGFL7, EGR2, EHBP1L1, EHD4, EHMT2, EIF1, EIF1B, EIF2S1, EIF5B, ELAVL1, ELF4, ELMO2, ELP1, ELP6, EMB, EMC10, EMD, EMID1, EMILIN2, EMP3, ENOSF1, ENTPD1, ENTPD4, EP300, EPDR1, EPHB3, EPHB4, EPS15L1, EPS8, EPSTI1, ERG, ERMN, ERMP1, ERN1, ERP29, ERP44, ERRFI1, ESRRA, ESYT2, ETAA1, ETV3, EVI2A, EVI2B, EXD2, EXOC8, EXOSC8, EXTL2, EZH2, F13A1, F2R, F3, F5, FADS2, FADS3, FAHD2A, FAHD2B, FAIM, FAM107B, FAM111A, FAM124A, FAM151B, FAM174C, FAM204A, FAM20C, FAM216A, FAM50A, FAM53C, FAM91A1, FANCL, FARSA, FARSB, FAS, FBN1, FBN2, FBP1, FBRS, FBXL12, FBXL5, FBXL6, FBXO11, FBXO25, FBXO32, FBXO4, FBXO7, FBXO8, FBXO9, FBXW4, FBXW5, FBXW7, FCAR, FCER1G, FCER2, FCGR1A, FCGR2A, FCGR2B, FCGR2C, FCGRT, FCN1, FCRL5, FDX2, FEM1C, FES, FEZ1, FFAR2, FGD2, FGD4, FGL2, FGR, FH, FIGNL1, FIRRM, FKBP1A, FKBP3, FKBP4, FLNA, FMNL1, FN3K, FNDC3B, FNIP1, FOLR2, FOSL2, FOXN2, FOXN3, FOXP4, FPR1, FPR2, FRAT1, FRMD3, FRS2, FSCN1, FTH1, FTL, FUOM, FUT4, FYB1, FYRD1, G3BP1, GAA, GAB2, GABARAP, GABARAPL1, GADD45B, GADD45GIP1, GAR1, GART, GAS6, GAS7, GASK1B, GATA2, GATC, GBA1, GBP4, GCA, GCH1, GCSH, GDF15, GDPD1, GEM, GEMIN5, GFPT1, GGA2, GGNBP2, GHRL, GIMAP1, GIT2, GLA, GLG1, GLIPR1, GLIPR2, GLT1D1, GM2A, GMCL1, GMIP, GMPR, GNAI2, GNB2, GNG5, GNPAT, GNPNAT1, GNPTG, GNS, GOLGA8A, GOLGA8B, GOLGB1, GOLIM4, GOPC, GOT1, GOT2, GPATCH4, GPBAR1, GPCPD1, GPR107, GPR153, GPR160, GPR180, GPR183, GPR34, GPR35, GPR55, GPR65, GPR84, GPR85, GPSM2, GPSM3, GPX1, GRB2, GRINA, GRIP1, GRIPAP1, GRK2, GRK4, GRN, GSN, GSTK1, GTF2H1, GTF2H2, GTF3C4, GUCY1B1, GUK1, GYG1, H2AX, HACD1, HACD3, HADH, HAL, HAPSTR1, HAUS3, HAUS5, HAVCR1, HAVCR2, HBA1, HBA2, HBM, HBP1, HBS1L, HCAR2, HCAR3, HCK, HCLS1, HCST, HDAC2, HDAC4, HDAC5, HDAC7, HDAC9, HDHD3, HDLBP, HEATR1, HECA, HECW2, HELZ, HERC3, HERC6, HERPUD1, HEXB, HEXIM1, HIBADH, HIBCH, HIC1, HID1, HIF1A, HIGD2A, HIP1, HIPK1, HIPK2, HIPK3, HIVEP3, HK2, HK3, HLA-B, HLA-C, HLA-DQA1, HLA-DRB1, HLA-E, HLTF, HLX, HM13, HMCES, HMGB1, HMGN5, HMOX1, HMX3, HNRNPAB, HNRNPF, HOMER1, HOMER3, HOXB9, HP, HPDL, HPRT1, HPS4, HPSE, HRH2, HS1BP3, HS2ST1, HSD17B11, HSP90AB1, HSPBAP1, HSPD1, HSPE1, HTATIP2, HTR7, HVCN1, IARS1, ICAM1, ICAM4, ICAM5, ICE2, ID1, ID2, IDS, IER3, IER5, IFI27L2, IFI30, IFI6, IFNAR2, IFNGR1, IFNGR2, IFRD1, IFT25, IFT38, IGF2R, IGFBP7, IGFLR1, IGLL5, IGSF6, IKBKG, IKZF1, IL10RA, IL10RB, IL12RB1, IL13RA1, IL17RA, IL18BP, IL19, IL1R2, IL1RAP, IL1RN, IL31RA, IL4R, IL6, IL6R, IL6ST, ILF3, IMMT, INKA1, INPP5A, INPPL1, INSIG1, INSR, INTS13, INTU, IPCEF1, IPO5, IPO7, IQGAP1, IQSEC1, IQSEC2, IRAK1, IRAK1BP1, IRF2BP2, IRF2BPL, IRGQ, IRS2, IRX3, IRX5, ISOC1, IST1, ISYNA1, ITGA2B, ITGA4, ITGA5, ITGA7, ITGAL, ITGAM, ITGAX, ITGB2, ITGB3BP, ITGB7, ITPR1, ITPRIP, ITPRIPL1, ITSN1, IVD, JADE2, JAK2, JAZF1, JCHAIN, JDP2, JMJD1C, JMJD6, JOSD2, JPT2, JTB, JUN, JUNB, KANK1, KANK2, KAT2B, KATNBL1, KBTBD6, KBTBD8, KCNAB2, KCNE1, KCNE3, KCNG1, KCNN2, KCNQ1, KCTD1, KCTD10, KCTD12, KCTD21, KCTD5, KDM1A, KDM2A, KDM3A, KDM6B, KDM7A, KHDRBS1, KHNYN, KIAA0586, KIAA0930, KIAA1217, KIF1B, KIF1C, KIF20B, KIF24, KIF26B, KIF3C, KIFAP3, KIZ, KLF10, KLF13, KLF2, KLF4, KLF6, KLHDC3, KLHL17, KLHL18, KLHL2, KLHL23, KLHL24, KLHL36, KLHL5, KLK1, KLRK1, KMT2E, KPNB1, KREMEN1, KRT17, KRT80, KYNU, LACTB, LAMP2, LAMP5, LAMTOR4, LANCL1, LAPTM5, LAS1L, LASP1, LASP1NB, LCP1, LCP2, LDB1, LDHB, LEMD2, LETM2, LFNG, LGALS1, LGALS3, LGALS8, LIG1, LILRA1, LILRA2, LILRA5, LILRA6, LILRB1, LILRB2, LILRB3, LILRB4, LIMK1, LMBRD1, LMNB2, LOC102724023, LOC102724159, LOC102724594, LOC102724971, LONRF3, LPAR2, LPCAT4, LPL, LPP, LPXN, LRCH4, LRFN2, LRMDA, LRP1, LRPAP1, LRPPRC, LRR1, LRRC25, LRRC70, LRRFIP1, LRRK2, LSP1, LST1, LTA4H, LTB4R, LTBR, LTF, LY86, LY96, LYST, LYZ, MAB21L3, MAD2L1, MAFB, MAFG, MAGOHB, MALSU1, MALT1, MAN2A1, MAN2B1, MAN2B2, MANBA, MAP1LC3B, MAP2K1, MAP2K3, MAP3K1, MAP3K11, MAP3K2, MAP3K3, MAP3K6, MAP4K5, MAP7, MAP7D1, MAP7D3, MAPK6, MAPKAPK2, MARCHF1, MARCHF2, MARCKS, MARCO, MARK2, MAST3, MBD6, MBLAC2, MBNL1, MBTD1, MBTPS1, MCEMP1, MCL1, MCM2, MCM3, MCM6, MCM7, MCM8, MCOLN1, MCTP1, MDK, MDN1, MED15, MED24, MEF2D, MEFV, MEGF9, MEI1, MEN1, MET, METTL22, METTL3, METTL9, MEX3A, MFSD1, MFSD12, MFSD2A, MGAT1, MGST3, MIA2, MIB1, MICAL1, MID1IP1, MIDEAS, MIDN, MIF, MIIP, MILR1, MINPP1, MIPEP, MIS18A, MKNK1, MLLT11, MLX, MMP24OS, MMP25, MMP8, MNDA, MOB3A, MOB3C, MON1B, MPC2, MPEG1, MPHOSPH9, MPPE1, MPRIP, MR1, MRM1, MROH1, MRPL12, MRPL16, MRPL3, MRPL32, MRPL33, MRPL50, MRPS17, MRPS2, MRPS25, MRPS26, MRPS9, MRTFA, MRTO4, MS4A4A, MS4A4E, MS4A6A, MS4A7, MSH2, MSH5, MSH6, MSN, MT-ATP8, MT-CO1, MT-ND2, MT-ND4, MT1E, MT1F, MT1G, MTA1, MTARC2, MTCH1, MTF1, MTF2, MTG1, MTHFD1, MTM1, MTMR10, MTMR14, MTMR2, MTMR3, MTMR6, MTMR9, MTPN, MTREX, MTRFR, MVD, MVP, MXD1, MXD4, MXRA7, MYADM, MYB, MYBBP1A, MYC, MYD88, MYDGF, MYH9, MYL12A, MYL6, MYLIP, MYO1F, MYO1G, MYO5A, MYO5B, MYO6, MYO7A, MYO7B, MYO9B, MYOM1, MYRF, NAAA, NAB1, NADK2, NAE1, NAGA, NAGK, NAIP, NAMPT, NAP1L4, NAPA, NAPG, NASP, NAT10, NATD1, NBAS, NBEAL2, NBPF14, NBPF19, NBPF9, NCAM1, NCAPD2, NCF1, NCF2, NCF4, NCKAP1L, NCKAP5L, NCOA3, NCOA4, NCOA5, NDC1, NDNF, NDRG1, NDST1, NDST2, NDUFAF6, NDUFB6, NDUFS7, NECAP1, NECTIN4, NEDD4, NEDD9, NEK3, NEK6, NELFCD, NEMP1, NET1, NETO2, NEU1, NEURL1B, NFAM1, NFIL3, NFKB2, NFKBIA, NFKBIB, NFKBIE, NFKBIZ, NHERF1, NHS, NID1, NID2, NINJ1, NIPSNAP1, NIPSNAP3A, NKG7, NLRC4, NLRP1, NLRP12, NLRP3, NME1, NME4, NMNAT3, NMUR1, NOC3L, NOCT, NOD2, NOG, NOL3, NOL6, NOL8, NOLC1, NOMO2, NOP14, NOP56, NOP58, NOTCH2, NOTCH2NLA, NOTCH2NLC, NPC2, NPEPL1, NPR3, NPTN, NR3C1, NRBP1, NRIP1, NRIP3, NT5M, NTAN1, NTHL1, NUAK2, NUCLEOLIN, NUDC, NUDCD2, NUDCD3, NUDT16, NUFIP2, NUGGC, NUMB, NUP107, NUP205, NUP214, NUTF2, NXF1, NXPE3, NXT2, OAZ1, ODF2, OGFR, OGFRL1, OLIG1, ONECUT2, OPLAH, ORC2, ORC3, ORC4, OS9, OSBPL11, OSBPL5, OSCAR, OSER1, OSGIN1, OSGIN2, OSTF1, OSTM1, OTUD1, OTULINL, OXA1L, OXCT1, P2RX4, P2RX7, P2RY13, P2RY2, P4HB, PA2G4, PAAF1, PADI2, PADI4, PAFAH1B1, PAFAH1B3, PAICS, PAK1IP1, PAQR3, PARP1, PARVG, PAX5, PCCB, PCDHGA6, PCF11, PCGF6, PCNA, PCNX1, PCOLCE, PDE1B, PDE4DIP, PDE6H, PDE8A, PDF, PDGFB, PDIK1L, PDK4, PDLIM2, PDLIM7, PDXK, PDZD7, PEA15, PECAM1, PELI1, PER1, PEX3, PEX39, PFAS, PFKFB3, PGAM1, PGAP2, PGGT1B, PGK1, PGLS, PHACTR1, PHAF1, PHC3, PHF21A, PHF6, PHLDA1, PIAS1, PIGA, PIGT, PIK3CG, PIK3IP1, PIK3R5, PILRA, PIP4P1, PIP5K1C, PITPNM1, PIWIL4, PKD2, PKIB, PKIG, PKM, PKP4, PLA2G6, PLAAT3, PLAC8, PLAGL2, PLAU, PLAUR, PLB1, PLBD1, PLCD3, PLCL1, PLD2, PLD3, PLEC, PLEK, PLEKHB2, PLEKHG3, PLEKHM1, PLEKHM2, PLEKHN1, PLEKHO1, PLEKHO2, PLK2, PLK3, PLOD1, PLP2, PLPP1, PLPPR2, PLSCR3, PLXNB2, PM20D2, PMAIP1, PNP, PNPLA1, PNPLA2, PNPLA7, PNPLA8, PNRC1, POLA1, POLD1, POLD4, POLE4, POLR1B, POLR1H, POLR2E, POLR2F, POLR3D, POMT2, POPDC1, POU2F2, PPA2, PPARG, PPARGC1A, PPAT, PPFIBP2, PPIF, PPIL1, PPM1A, PPM1M, PPME1, PPP1R11, PPP1R15A, PPP1R15B, PPP1R18, PPP1R2, PPP1R9B, PPP4R3A, PPTC7, PRDM1, PRDX5, PRELID2, PREX1, PRICKLE1, PRIM1, PRKACA, PRKAR1A, PRKAR1B, PRKCA, PRKCB, PRKCD, PRKCQ, PRKDC, PRLR, PRMT2IP, PRMT3, PRMT5, PRNP, PRORP, PRPF18, PRR13, PRRG4, PSAP, PSEN1, PSIP1, PSMB3, PSMC4, PSMD13, PSMD14, PSMG1, PSTPIP1, PTAFR, PTEN, PTGDS, PTGER4, PTGFR, PTGFRN, PTGR2, PTGS2, PTK2B, PTK6, PTP4A1, PTP4A2, PTPA, PTPN18, PTPN2, PTPN22, PTPN23, PTPN6, PTPRC, PTPRE, PTPRJ, PTX3, PUS1, PXMP2, PYCARD, PYCR1, PYHIN1, PYROXD1, PYURF, QPCT, QSOX1, QSOX2, R3HCC1L, RAB11A, RAB11FIP1, RAB1A, RAB20, RAB21, RAB22A, RAB27A, RAB32, RAB4B, RAB5C, RAB5IF, RAB8B, RABAC1, RABEPK, RABGGTA, RAC1, RACGAP1, RAF1, RAG1, RAG2, RALGDS, RAN, RANBP10, RAP2C, RAPGEF1, RARA, RARS1, RASGRP4, RASSF2, RASSF3, RASSF4, RASSF5, RASSF8, RBM10, RBM22, RBM23, RBM33, RBM7, RBMS1, RBMS2, RBPJ, RCAN3, RCCD1, RCN2, REELD1, REEP3, REL, RELA, RELB, RELT, RENBP, RER1, RET, REXO2, RFC3, RFC4, RFC5, RFLNB, RFX7, RFX8, RGS19, RGS2, RHBDF2, RHOA, RHOB, RHOC, RHOG, RHOQ, RHOU, RIF1, RIMKLB, RIN1, RINL, RIOK3, RIPK2, RIPK3, RIT1, RNASE6, RNASEK, RNASET2, RNF10, RNF11, RNF135, RNF141, RNF166, RNF175, RNF19B, RNF7, RNH1, RNPEP, RNPEPL1, RO60, ROPN1L, RP2, RPA1, RPA4, RPGRIP1L, RPL17-C18orf32, RPL35, RPP40, RPS6KA1, RPS6KA4, RPS6KB2, RRAD, RRBP1, RRM1, RRP1, RRP12, RRP1B, RRP9, RRS1, RTL10, RTN4, RUFY4, RUSC2, RUVBL1, RUVBL2, S100A10, S100A11, S100A12, S100A4, S100A6, S100A8, S100A9, S100P, S1PR3, SACK1D, SAMD8, SAMHD1, SAR1A, SARAF, SASH3, SASS6, SAT1, SAT2, SATB2, SBF2, SBNO2, SCAI, SCARF2, SCIMP, SCML2, SCNM1, SCNN1D, SCO1, SCO2, SCP2, SCPEP1, SCRN2, SCUBE1, SCYL1, SDCBP, SEC11A, SEC14L1, SEC24D, SEC62, SEH1L, SEL1L3, SELENOK, SELENOS, SELPLG, SEMA4A, SEMA6B, SENP5, SEPHS1, SEPTIN10, SEPTIN4, SERINC1, SERPINA1, SERPINB2, SERPINB8, SERPINE2, SERPINF1, SERTAD1, SERTAD2, SERTAD3, SESN2, SESTD1, SET, SETD6, SF3A3, SF3B3, SFMBT2, SFT2D3, SFTPA1, SFXN2, SFXN3, SGCB, SGK1, SGMS2, SGO2, SGSH, SH2B3, SH2D4B, SH3BGRL3, SH3BP1, SH3BP2, SH3BP5, SH3KBP1, SH3PXD2B, SHANK3, SHC1, SHKBP1, SHMT1, SHTN1, SIDT1, SIDT2, SIGIRR, SIGLEC14, SIGLEC16, SIGLEC9, SIPA1L2, SIRPA, SIRPB1, SIRPB2, SIRT2, SIRT7, SLA, SLC11A1, SLC12A6, SLC15A3, SLC15A4, SLC16A3, SLC16A5, SLC16A6, SLC19A1, SLC22A15, SLC22A31, SLC24A4, SLC25A15, SLC25A24, SLC25A29, SLC25A37, SLC25A44, SLC26A6, SLC27A1, SLC27A2, SLC27A3, SLC2A3, SLC2A6, SLC2A9, SLC30A1, SLC30A7, SLC31A2, SLC36A1, SLC36A4, SLC37A2, SLC38A12, SLC38A5, SLC39A3, SLC39A8, SLC3A2, SLC40A1, SLC43A2, SLC44A1, SLC49A3, SLC49A4, SLC4A1, SLC66A1, SLC66A3, SLC67A1, SLC6A6, SLC75A1, SLC7A11, SLC7A6, SLC7A7, SLC8A3, SLC8B1, SLC9A8, SLCO3A1, SLCO4C1, SLFN12L, SLPI, SMAD1, SMAD3, SMAD7, SMARCA2, SMARCA4, SMARCAD1, SMARCB1, SMARCD3, SMC2, SMC3, SMIM10, SMIM13, SMIM14, SMIM29, SMIM3, SMOC2, SMOX, SMPDL3A, SMS, SNAI1, SNAI3, SNN, SNRK, SNRPD1, SNRPE, SNX10, SNX11, SNX18, SNX2, SNX20, SNX21, SNX24, SNX27, SNX29, SOAT1, SOCS2, SOCS3, SOD1, SORD, SOS1, SOS2, SOX12, SOX13, SP100, SP140, SPAG9, SPATA2, SPATA2L, SPCS3, SPDL1, SPI1, SPIN1, SPOPL, SPPL2B, SPTBN1, SPTBN2, SPTBN5, SQOR, SQSTM1, SRA1, SRGAP1, SRGAP2, SRGAP2B, SRGAP2C, SRGN, SRPK1, SRPRA, SRSF1, SRXN1, SSB, SSH1, SSH2, SSR2, SSR4, SSRP1, ST13, ST6GALNAC2, ST8SIA4, STAB1, STAC3, STAT5A, STAT6, STING1, STK10, STK17B, STK25, STK4, STMN1, STMN3, STOML2, STRADB, STRBP, STS, STX11, STX12, STX3, STX5, STXBP2, SULF2, SUMF1, SUN2, SUPT16H, SUPT6H, SURF1, SURF6, SUSD1, SUSD6, SUZ12, SVOPL, SWSAP1, SYK, SYS1, TADA2B, TAF15, TAF1C, TAGAP, TAGLN, TAGLN2, TANGO2, TANK, TAPBP, TARDBP, TARP, TASL, TAX1BP1, TAX1BP3, TBC1D1, TBC1D2, TBC1D2B, TBC1D30, TBC1D31, TBC1D8, TBC1D9, TBCB, TBX1, TBX19, TBX3, TCEAL9, TCF3, TCF7L1, TCIRG1, TCN1, TCOF1, TCP1, TCTN2, TEC, TEDC2, TET2, TEX10, TEX30, TF, TFAP4, TFE3, TFEB, TFEC, TFR2, TGFB1, TGFBR2, TGFBRAP1, TGM5, TGOLN2, TGS1, THAP2, THAP6, THBD, THBS1, THEM6, THEMIS2, THOP1, TICAM1, TIGAR, TIMCC, TIMM13, TIMP1, TIMP2, TIPARP, TIPE3, TIRAP, TK2, TKT, TLE4, TLR2, TLR4, TLR5, TLR8, TM6SF1, TMBIM6, TMCC1, TMED10, TMED5, TMED7-TICAM2, TMED9, TMEM120A, TMEM127, TMEM14C, TMEM154, TMEM167A, TMEM167B, TMEM170B, TMEM176A, TMEM176B, TMEM181, TMEM220, TMEM237, TMEM255B, TMEM266, TMEM39A, TMEM64, TMEM71, TMEM9B, TMIGD3, TMPO, TMSB10, TMSB4X, TMT1A, TMT1B, TMTC2, TMTC4, TMUB2, TNF, TNFAIP2, TNFAIP3, TNFRSF10B, TNFRSF10D, TNFRSF12A, TNFRSF1B, TNFSF10, TNFSF12, TNFSF13, TNFSF13B, TNFSF9, TNIP1, TNKS2, TNNI2, TOB1, TOLLIP, TOM1, TOMM70, TONSL, TOP2B, TOR1AIP1, TOR3A, TP53BP1, TP53INP2, TP63, TPGS2, TPM3, TPP1, TPPP3, TPRG1L, TPRKB, TPX2, TRAF3IP3, TRANK1, TRAP1, TRAPPC1, TREM1, TRERF1, TRIB1, TRIB2, TRIM10, TRIM11, TRIM24, TRIM28, TRIM38, TRIM65, TRIM7, TRIM8, TRIP12, TRIP13, TSC22D1, TSC22D2, TSC22D3, TSFM, TSLIG3A, TSLIG3B, TSPAN2, TSPO, TSR1, TSTD2, TTC19, TTC39C, TTC7A, TTC8, TTLL12, TTYH2, TUBA4A, TUBB, TUBD1, TUBGCP4, TUBGCP5, TWF2, TWNK, TXNDC11, TXNIP, TXNL1, TYK2, TYMP, TYMS, TYROBP, U2AF2, UBA2, UBAP1, UBAP2, UBC, UBE2D1, UBE2E2, UBE2H, UBE2J1, UBE2Q2, UBE2W, UBTD1, UBTF, UBXN11, UBXN6, UCP2, UFM1, UGCG, UHMK1, UIMC1, ULBP2, ULK1, UNC119, UNC93B1, UNG, UPF3A, UPF3B, UPP1, UQCC2, UQCR11, URB2, UROD, USB1, USF1, USP22, USP3, USP4, USP51, UTP25, UTP4, UTRN, UVRAG, UXS1, VAMP2, VAMP3, VAMP8, VANGL2, VAPA, VASP, VAV1, VCAN, VCPIP1, VDR, VIM, VKORC1L1, VLDLR, VPREB3, VPS11, VPS13A, VPS37B, VPS53, VSIR, VTI1A, WARS1, WAS, WASHC2A, WASHC2C, WASL, WDFY1, WDFY2, WDFY4, WDHD1, WDR26, WDR27, WDR45B, WDR49, WDR5, WDR59, WDR64, WDR89, WIPI1, WRNIP1, WWP2, XRCC2, YPEL5, YWHAQ, YWHAZ, ZBTB10, ZBTB11, ZBTB12, ZBTB33, ZBTB43, ZBTB47, ZBTB7A, ZBTB7B, ZC3H12A, ZC3H7B, ZCCHC7, ZDHHC13, ZDHHC7, ZEB2, ZFAND2A, ZFAND5, ZFC3H1, ZFHX3, ZFP36, ZFPM1, ZFR, ZFYVE1, ZMAT3, ZMYM3, ZMYM6, ZMYND19, ZNF106, ZNF146, ZNF185, ZNF202, ZNF22, ZNF267, ZNF268, ZNF33B, ZNF343, ZNF346, ZNF37A, ZNF385A, ZNF394, ZNF445, ZNF467, ZNF492, ZNF503, ZNF507, ZNF512, ZNF513, ZNF516, ZNF541, ZNF550, ZNF573, ZNF584, ZNF592, ZNF655, ZNF664, ZNF687, ZNF69, ZNF699, ZNF70, ZNF703, ZNF74, ZNF746, ZNF761, ZNF765, ZNF770, ZNF771, ZNF791, ZNF792, ZNF81, ZNF83, ZNF850, ZNFX1, ZNRF1, ZPR1, ZSCAN25, ZSWIM8, ZXDC, ZYX, ZZEF1
Column: mmc5.xlsx-DEG_-_BPCMML_C2_vs_controls-Symbol

Paper: PMC11866517 (part 3 of 4)
